Paper: PMC11980586
Source: Rummagene, which extracts columns of genes from supplementary tables. Genes are given as human symbols even where the study used another organism, and not in the table's order.

Column: mbio.02524-24-s0006.docx-0-Antibody
Genes (5): GAPDH, NLRP3, PKM, SENP1, SIRT3
